Paper: PMC8321895
Gene lists read by software from the paper's tables and supplementary files (Rummagene). Names were converted to human gene symbols, whatever the organism studied; row order is not kept.

Column: 41375_2020_779_MOESM3_ESM.xlsx-SNVs-GENE
Caption: for leukemic cell purity of less than 0.3 (Supplementary Fig. 1a and Supplementary Table **2**)  Supplemental Table 2
Genes (46): TEPSIN RPS19BP1 HRH1 PLEC PTPN11 OR4D10 TRPM3 RNF19A VWA1 OCM2 TMEM219 LMTK3 FBXW7 TNXB PLXNA4 LRRK1 SLC1A6 ZNF19 C4orf50 GOLIM4 SLC49A4 FGFBP1 TGM2 SYNE3 PIK3CA LINGO1 LRP1B SOX30 NOTCH1 TMPRSS9 MRGPRE UBTD1 PGPEP1L HECTD4 PTPRJ TCF7 SEMA4G OR2T12 LRFN5 MOS PTEN KALRN KSR2 SPTBN4 QPCTL OR4C15

Column: 41375_2020_779_MOESM3_ESM.xlsx-Germline_SNVs-GENE
Caption: for leukemic cell purity of less than 0.3 (Supplementary Fig. 1a and Supplementary Table **2**)  Supplemental Table 2
Genes (12): KIT MAP3K6 MET PIK3R1 EGLN2 FANCM MLH1 MAX PTCH2 MMS19 NSD1 FANCA

Column: 41375_2020_779_MOESM3_ESM.xlsx-Indels-GENE
Caption: for leukemic cell purity of less than 0.3 (Supplementary Fig. 1a and Supplementary Table **2**)  Supplemental Table 2
Genes (10): PTEN TRIO GOLGA6L2 OR10T2 CBARP LEF1 NOTCH1 TAF9B CTHRC1 ODF2

Column: 41375_2020_779_MOESM6_ESM.xlsx-Top_10_IS-Unnamed_1
Caption: We assessed global gene expression profiles of five WAS cases by RNA-Seq (WAS1, WAS**5**)  Supplemental Table 5
Genes (37): FLI1 TMEM217 LMO2 IFTAP CRYBA4 CYTIP AGPAT5 UBB AKR1E2 UTS2R FNTB MECOM IMMP2L PTBP2 CPSF6 MDGA1 RIN3 GSDMC SDCCAG8 IQSEC2 HMGA2 ST8SIA1 CLNK PLXNC1 ST8SIA6 ARHGEF6 TRMT1 CNTNAP5 CD46 ARID5B PRKCE RNF125 TAL1 MRPS28 CCND2 PBX3 RTN4

Column: 41375_2020_779_MOESM4_ESM.xlsx-marker_genes-TLX1
Caption: clustering based on differentially expressed marker genes of eight defined molecular subgroups (Supplementary Table **3**)  Supplemental Table 3
Genes (34): MYLK ARHGEF26 GLI3 ODAD2 TLX1 RAI14 FRZB USP54 CFTR ECRG4 MSRB3 TP73 LRP11 EMB CCDC141 TTN JPH1 SCG2 OR13A1 FBXL7 SLC2A13 CCR4 PTPRF KCNK12 TMEM131L ZNF367 BMPR1B SLC25A24 SGO2 USP1 SETBP1 MYO1H CPB2 EXOC4

Column: 41375_2020_779_MOESM4_ESM.xlsx-marker_genes-TAL2
Caption: clustering based on differentially expressed marker genes of eight defined molecular subgroups (Supplementary Table **3**)  Supplemental Table 3
Genes (64): CHN1 TRIB2 ASPDH PLLP DRAXIN FAM149A GPM6A SACK1H KLC2 FZD9 PLEKHH2 PCSK5 TOP6BL OBSCN WWC1 PLA2G2C OSBPL5 USP20 RORC SCN2A KLHL3 CADM4 CNIH2 RASSF6 CELSR1 LRRC14B KLHL32 FRMD5 SYT7 KIAA1217 GPR17 C3orf52 GALM CEND1 CD8A TFAP2C FBXO2 ADGRG1 EPHA3 DEFB1 PRR15 ALDH1A2 CBR1 AIF1L PRKAA2 PLXDC1 KREMEN2 CD6 TP53I11 EPB41L4A TMEM38B BOLL HUNK PC MST1R CFAP20DC SYT1 BMERB1 KIAA1671 LRRC28 HNRNPLL PRKCZ TAL2 PAX9

Column: 41375_2020_779_MOESM4_ESM.xlsx-marker_genes-HOXA
Caption: clustering based on differentially expressed marker genes of eight defined molecular subgroups (Supplementary Table **3**)  Supplemental Table 3
Genes (17): HOXA7 SKAP2 HOXA2 HOXA5 GFRA1 HOXA6 ARHGAP22 HOXA1 HOXA10 BCHE CHRDL1 DPF3 HOXA3 HOXA4 ATP9A RHOBTB1 HOXA9

Column: 41375_2020_779_MOESM4_ESM.xlsx-marker_genes-NKX2_1
Caption: clustering based on differentially expressed marker genes of eight defined molecular subgroups (Supplementary Table **3**)  Supplemental Table 3
Genes (37): NLE1 HES6 NAA38 EGLN1 NKX2-1 PLEKHG1 DAB1 NPNT CORO2A PTPRF PPP2R3C H4C4 ATP5MJ NDUFS3 TLE1 ETV5 RCC1 FXN LCT STK32C CREG2 SMYD2 SHROOM1 NT5DC2 CHDH BCCIP SLC35E4 TENM3 PKIB HRK F2RL3 TMEM178B DNAH17 MACROD2 MAP6D1 CLTRN YAP1

Column: 41375_2020_779_MOESM4_ESM.xlsx-marker_genes-TLX3
Caption: clustering based on differentially expressed marker genes of eight defined molecular subgroups (Supplementary Table **3**)  Supplemental Table 3
Genes (6): TLX3 TRIO NDFIP2 ABHD12B VEGFC CTBP2

Column: 41375_2020_779_MOESM4_ESM.xlsx-marker_genes-LMO2-LYL1
Caption: clustering based on differentially expressed marker genes of eight defined molecular subgroups (Supplementary Table **3**)  Supplemental Table 3
Genes (32): P2RX1 LYL1 ST6GALNAC3 CD244 SIAE GPX1 LAT2 TNFRSF14 ANGPTL6 KLHL33 LST1 ACSL5 IL9R CD82 SLC17A9 LY86 ACSF2 UMODL1 ZNF185 TRPM2 TALDO1 HACD4 ACTA2 DFFB ALDH4A1 IER2 RGS1 PGLYRP2 TBXAS1 HCST RGS18 RABGGTA

Column: 41375_2020_779_MOESM4_ESM.xlsx-marker_genes-LMO1_2
Caption: clustering based on differentially expressed marker genes of eight defined molecular subgroups (Supplementary Table **3**)  Supplemental Table 3
Genes (11): HAUS2 TRIM59 SYNM MMD ABTB2 POGLUT2 FILIP1L METRN SCML2 PBX4 METTL24
